Paper: PMC11467794
Gene lists read by software from the paper's tables and supplementary files (Rummagene). Names were converted to human gene symbols, whatever the organism studied; row order is not kept.

Column: MOL2-18-2298.nxml-Table_1-Downregulated_proteins
Genes (122): ACBD3, ACTL6A, ADNP, AIP, AMOTL2, APMAP, APOOL, ARFIP2, ARIH2, ARL6IP5, ASAH1, ATP5F1A, ATP5F1B, ATP5MF, ATP5MK, ATP5PB, ATP5PD, ATP5PF, ATP5PO, BCKDHB, C11orf68, CALR, CCDC88B, CDV3, CHID1, CNDP2, COA6, CORO1B, COX17, CPNE1, CSRP1, CSTF1, CTSD, CTSZ, CYRIB, DCUN1D1, DLGAP4, DNM1, DTD1, EDC3, EIF2A, FABP5, FAM162A, FDFT1, FKBP1A, FKBP2, FLNC, GALE, GALNT2, GBE1, GMPS, GNE, GOLIM4, GSTP1, GSTZ1, HCLS1, HINT3, HSP90B1, HYOU1, IARS2, ITPA, KTI12, LAMC1, LDLR, LMAN1, LMAN2, LOX, LRRC20, MAGED2, MANF, METTL14, MGST3, MIX23, MOCOS, MTIF2, NARS1, NAT10, NIT2, NTPCR, NUDCD1, OGFOD3, P4HA1, PACSIN3, PAK2, PAPSS1, PIGT, PIH1D1, PKM, PLOD2, PODXL, POFUT1, POLR2H, PPP1R14B, PSMD2, PTPN23, RAB7A, RBBP9, RCN1, RHOG, RIOX2, RIPK1, RNH1, RRAGC, RRAS2, SCAMP1, SCD, SEC61B, SH3BGRL, SND1, STAT5B, STX6, SUZ12, TGM2, THOC1, TMEM167A, TOMM70, TOR1AIP2, TPD52L2, UBXN7, USP14, VPS4B, WDR6

Column: MOL2-18-2298.nxml-Table_1-Unnamed_3
Genes (99): AARSD1, AASS, ACO1, ACOX1, ACTR3, ADD1, AGFG1, AGPS, AKAP12, AKAP8, ANO10, ARHGAP29, ARHGEF1, ASMTL, BZW1, CAV1, CBX5, CD99, CISD1, CLASP1, CLIP1, COPS6, COPS7A, CTSC, CUL4A, CUL4B, CYCS, DAB2, DPYSL3, DST, DYNC1LI1, DYNLT1, ECI2, EIF1AX, ELOVL5, ETHE1, FHOD1, FLNA, GGCX, GOPC, GOSR2, H1-1, HMGN3, HSPA13, HSPA1B, ILKAP, LMNA, LOXL2, LPCAT1, LSM8, MARCKSL1, MOB1A, MPDU1, MRPS25, MSH6, MTCH1, MTHFD1L, MTMR2, NF2, NT5DC1, NUCB1, PDCD6IP, PFDN1, PGM3, PHAX, PIGS, POLDIP3, PPAN, PPFIBP1, PPP2R5D, PQBP1, PRIM1, PRIM2, PSMB6, PSMD10, PURA, RAB8A, RBM42, S100A16, SEPTIN9, SERPINB2, SH3KBP1, SLBP, SLC25A6, STAG2, STAM2, THUMPD3, TOP2B, TRIM25, TRIR, TUBB, TXN, TXNRD1, UACA, UBA1, UBE2A, UGDH, VCL, ZNF22

Column: MOL2-18-2298-s002.xlsx-Supplemental_Table_S1-Unnamed_1
Genes (11): DIO1, DIO3, EIF2A, GAPDH, HK1, PAX8, PDHA1, PKM, POLR2A, TCEAL1, TXNRD1
